Paper: PMC4614344
Source: Rummagene, which extracts columns of genes from supplementary tables. Genes are given as human symbols even where the study used another organism, and not in the table's order.

Column: srep15478-s7.xls-TableS6_ToppGene-Unnamed_1
Caption: Table S6
Genes (150): AHR AKAP12 APP ARHGDIA ARHGDIB BHLHE41 BIN1 BMP4 CADM1 CASP3 CASP5 CASP8 CCN1 CD63 CD9 CDKN2A CERS2 CLDN1 CLU CNBP CREB3L1 CRMP1 CRYAB CST6 CXADR DAPK1 DCC DICER1 DLC1 DMD DPT DPYSL3 DRG1 ENG EP300 EPB41L3 EPHB3 EPHB6 ESR1 FBXO8 FOXO4 GAS1 GATA3 GNAI2 GPC3 GPC5 GPR68 GSN HDAC10 HGF HOXA10 HTATIP2 HTRA1 ICAM2 IDH1 IGFBP3 IRF8 IRS1 ITGA2 ITGB1 IVNS1ABP JUP KCMF1 KDM5B KLF10 KLF4 LCN2 LGALS9 LGI1 LIFR LIMA1 LMX1A LRRC26 LZTS1 MAGED1 MAL MAP2K4 MED23 MMP8 MSRA MTBP MYO18B NAA10 NDRG2 NEU1 NGFR NKX2-1 NME3 NOS2 NSD3 NTSR1 OLFM4 PAX5 PDCD4 PFN1 PKD1 PLA2G2A PLAAT4 PLG PLPP5 POSTN PTEN PTGER1 PTGER3 RAB37 RASAL2 RECK RHOBTB2 RNASET2 RND3 RNH1 RRM1 RRP1B RUNX3 SEMA3F SENP2 SERPINF1 SET SFRP1 SHC1 SKI SLIT2 SMAD4 SOX11 SPARCL1 SPDEF ST6GALNAC2 SYK TFPI2 TGFB1 THBS1 THRB TIMP1 TIMP2 TIMP3 TIMP4 TLE5 TMEM8B TNFRSF10A TNFRSF10B TNFSF10 TNS1 TP63 TRPM1 TWIST1 TXNIP TYK2 VMP1 ZDHHC2 ZNF395

Column: srep15478-s6.xls-Sheet1-Title_An_evidence-based_knowledgebase_of_metastasis_suppressors_to_identify_key_pathways_relevant_to_cancer_metastasis
Caption: Table S5
Genes (77): AHR AKAP12 APP ARHGDIA ARHGDIB BIN1 BRMS1 CASP5 CCN1 CD82 CDH1 CLDN1 CLU CREB3L1 CRYAB CST6 CXADR DAPK1 DICER1 DPYSL3 ENG EP300 EPHB6 GAS1 GPC3 GPR68 GSN HTATIP2 HTRA1 IDH1 IVNS1ABP JUP KISS1 KLF10 LCN2 LGALS9 LIFR LZTS1 MAGED1 MAL MSRA NDRG1 NME3 NSD3 NTSR1 PAX5 PLA2G2A PLAAT4 POSTN PTGER3 RASAL2 RECK RND3 RNH1 RRP1B RUNX3 SENP2 SERPINF1 SFRP1 SHC1 SKI SLIT2 SMAD4 SOX11 ST6GALNAC2 SYK TFPI2 TGFB1 THBS1 THRB TIMP2 TIMP3 TLE5 TNFRSF10B TNFSF10 TNS1 TXNIP

Column: srep15478-s4.xls-common_MSG-Title_An_evidence-based_knowledgebase_of_metastasis_suppressors_to_identify_key_pathways_relevant_to_cancer_metastasis
Caption: Table S3
Genes (160): AHR AKAP12 APP ARHGDIA ARHGDIB BHLHE41 BIN1 BMP4 BRMS1 CADM1 CASP3 CASP5 CASP8 CCN1 CD44 CD63 CD82 CD9 CDH1 CDKN2A CERS2 CLDN1 CLU CNBP CREB3L1 CRMP1 CRYAB CST6 CXADR DAPK1 DCC DICER1 DLC1 DMD DPT DPYSL3 DRG1 ENG EP300 EPB41L3 EPHB3 EPHB6 ESR1 FBXO8 FOXO4 GAS1 GATA3 GNAI2 GPC3 GPC5 GPR68 GSN HDAC10 HGF HOXA10 HTATIP2 HTRA1 ICAM2 IDH1 IGFBP3 IRF8 IRS1 ITGA2 ITGB1 IVNS1ABP JUP KCMF1 KDM5B KISS1 KLF10 KLF4 LCN2 LGALS9 LGI1 LIFR LIMA1 LMX1A LRRC26 LZTS1 MAGED1 MAL MAP2K4 MED23 MMP8 MSRA MTBP MTSS1 MYO18B NAA10 NDRG1 NDRG2 NEU1 NGFR NKX2-1 NME1 NME2 NME3 NOS2 NSD3 NTSR1 OLFM4 PAX5 PDCD4 PEBP1 PKD1 PLA2G2A PLAAT4 PLG PLPP5 POSTN PTEN PTGER1 PTGER3 RAB37 RASAL2 RECK RHOBTB2 RNASET2 RND3 RNH1 RRM1 RRP1B RUNX3 SEMA3F SENP2 SERPINB5 SERPINF1 SET SFRP1 SHC1 SKI SLIT2 SMAD4 SOX11 SPARCL1 SPDEF ST6GALNAC2 SYK TFPI2 TGFB1 THBS1 THRB TIMP1 TIMP2 TIMP3 TIMP4 TLE5 TMEM8B TNFRSF10A TNFRSF10B TNFSF10 TNS1 TP63 TRPM1 TWIST1 TXNIP TYK2 VMP1 ZDHHC2 ZNF395
